Paper: PMC8652769
Source: Rummagene, which extracts columns of genes from supplementary tables. Genes are given as human symbols even where the study used another organism, and not in the table's order.

Column: ISSJ-71-51.nxml--Unnamed_1
Genes (11): CD82, CRYBG1, CSE1L, DENND2B, MMP11, PAGR1, PBRM1, SDCBP, STAG1, STAG2, STAG3
